Paper: PMC5410141
Source: Rummagene, which extracts columns of genes from supplementary tables. Genes are given as human symbols even where the study used another organism, and not in the table's order.

Column: peerj-05-3261-s001.docx-4-Protein_name
Caption: study. The detailed positive/negative information about each PTM or kinase group was illustrated in **Table S1**  Supplementary material  Click here for additional data file
Genes (10): ARHGDIA ATXN2 BAD BID CDKN1A CTNNB1 LAMP2 MYL9 ORAI3 SYNPO
